Gene lists read by software from the paper's tables and supplementary files (Rummagene). Names were converted to human gene symbols, whatever the organism studied; row order is not kept.

Genes (279): DCTPP1, PLA2G7, C10orf90, KLF6, SERPINB2, KCNMB4, NAT9, NTS, SNRNP25, SLC2A6, AGL, HYAL1, CLTRN, RBMX2, FAM162B, RAC3, FGB, HGD, AKT1, SH2B3, S100A9, ATP6V0C, CMPK1, GJA5, HYPK, HSPA1B, AHCYL2, PLAU, CLGN, RASSF1, CD70, NOTCH3, IGFBP2, HEY1, PYGL, REEP5, CD274, CSRNP1, RPL9, LAMC3, ZC3H12A, TIPARP, TIMP2, EPHA4, URI1, IER3, EGR1, RGCC, IL13RA2, ZNF329, ALG9, HSP90AA1, CXCL8, MAT2A, PCYT2, DDIT4, CXCL1, NXN, PRSS23, LAMA5, COCH, NFKBIZ, KBTBD11, MEX3C, SERPIND1, GINS2, SLC6A15, CA2, TFPI2, TBC1D19, PAPSS2, PRPF40A, CSRP1, TNFAIP2, MAL2, PDRG1, CASP9, MAFF, NMU, JUN, FGG, NFKBIA, PIP5K1B, AVPI1, CYFIP1, FRMD6, CCNL1, KCNK1, SLC25A25, ARTN, ESM1, JUNB, GET1, MYH10, CD14, PSMC3IP, RHOB, SLC2A1, HSBP1, BNC2, SDF4, HAL, EFNA1, TRAF2, FAM107B, TFPI, CNKSR3, CPVL, WDR45, RAB22A, CXCL2, TOM1L2, INF2, FBN2, CYP4V2, UBL3, ANTXR1, ADAM19, ANAPC16, STOX2, EXOSC3, DUSP22, ATF3, IL1B, NDN, HVCN1, AMMECR1L, LCN1, TRRAP, METRN, MCUR1, RNPS1, ARB2A, RAB3B, PDE1A, PPP1R15A, PLCL2, RCOR2, FAM3C, CDCA5, CKB, RTN1, ZSCAN31, UBE2Q1, FRMD3, IL15, DAZL, WDR72, ALDH2, GPRC5A, PEA15, H4C14, NFKB2, PITPNC1, ANTXR2, CDK19, S100A8, MYLIP, LIMCH1, BMP2, FST, GADD45A, GGH, PROS1, SH3BGRL3, NRCAM, BIRC3, PLD3, EEF1A2, CDCP1, SHC4, CBX6, NHLRC2, NFE2, FLRT3, CCL2, CRIP2, GPRC5C, AOX1, KREMEN2, GKN1, TUBA1A, SDHA, AMDHD1, S100P, CD24, PTEN, TMOD1, CA12, GABBR2, SLC16A14, BIRC2, CXCL5, CREB5, STX11, SACK1A, DAGLB, CPM, RELB, PAG1, MARCKS, LXN, SLC39A8, MLKL, EXT1, RAB3C, C1orf54, TSPAN7, HACD2, KLF10, TMEM150A, NFIL3, BEX4, PDXK, SVIL, SERTAD3, ATL1, SAT1, RALGDS, STC1, TMX4, LSS, HSPD1, TCEAL9, ZMAT3, PDLIM7, CDK5RAP2, CCPG1, RAPH1, ALDH1A1, XPNPEP3, PAPPA, SERPINB11, CASZ1, MGMT, MCL1, SMIM14, P4HTM, TUBB2B, ATF5, LIPG, RGL1, ENO3, IL1A, PPID, ACYP1, SOX9, SH3BGRL, AADAC, SUCNR1, CERK, NOAZFP, TRIML2, XBP1, AKR1C2, C14orf93, HSPA1A, HNRNPA0, CTXN1, GASK1B, TNFAIP3, PIGY, CEP20, GTF2IRD1, ZNF816, HES7, ZC3HAV1, TSC22D3, PHLDA1, NES, ANAPC4, TMEM158, CES1, STEAP1, IL6, PI3, PTGES, WNT5A, NAB1
Column: oncotarget-06-42667-s002.xls-Foglio1-Symbol
Caption: 0.05, of which 161 were up-regulated and 175 were down-regulated (“Akt1 signature”, listed in **Supplemental Table S1**)

Genes (1388): HPSE, TBPL1, CD9, SELENBP1, PLEKHA1, BID, GPX3, SHMT1, S100A9, VKORC1, RPL23A, MCM6, LMNB2, POLA1, NOMO1, CCT5, SIVA1, OS9, RHOQ, NCAPG, YIPF5, KIAA0319L, OSBPL5, NTN4, H2AZ1, CCDC77, OSBPL6, NDUFS3, HLA-C, TBC1D19, BCL3, RANBP1, EFNA1, HAUS7, DSN1, SACK1D, SDR16C5, TBL3, COQ8A, ID1, HNRNPA2B1, DPM3, MYPN, NPTN, PITPNC1, GINS2, SLC33A1, SEMA3A, GALNT4, GINS4, PDGFRL, POLD3, NPAS2, NTHL1, FOXD4, LAS1L, DNAJC9, GLRB, PCBP3, CDC7, WDR1, GPR137B, IGBP1, MYD88, BUB1, PPP2R5D, PPP1R3F, KNTC1, CWC27, CEBPD, RSPH3, ANG, RRM1, WDR45, PIP4P1, LMCD1, VCL, ARHGAP11A, MRPS17, PRXL2A, CENPA, SLC35F3, TP53RK, COL4A3, TMEM116, SF3B2, FKBP11, B3GNT6, HOXB5, BFSP1, GDE1, MAN2A2, MASTL, B2M, GJA1, FOS, APEX2, RNASE4, RAB8A, DIO2, FANCG, COXFA4L3, APP, PLAAT3, PSMG1, MCM7, ECHDC2, AJUBA, IQSEC1, MMAB, LRP10, SMOC1, FZD8, CTSD, LSM4, GRWD1, MIX23, PRPF19, METTL25B, CETN2, BIRC5, FAF1, AFG3L2, GLB1, EBNA1BP2, CYTIP, PCBD1, TIMM10, EXOSC9, RNF26, ADSL, SETMAR, SLC20A1, KARS1, HHEX, CEBPB, ZDHHC1, MUC1, METTL9, JUNB, RETREG1, H2BC5, BCAP29, KIF23, RNASEH2A, RBM20, TMEM177, DHCR7, PIF1, GMPPB, PROS1, RBM28, MGST2, ZNF565, TNFSF4, PGAP6, DEK, GYG2, SURF4, AURKAIP1, SLC7A5, SLC16A4, STX1A, NOCT, ABCA7, SMARCD1, TPX2, CHN2, TTI1, ADO, CUEDC1, SLC35B3, FOXRED2, MTMR7, CHPF, DDX39A, RPS29, S100P, HOXC13, ZP3, WRAP53, DERL1, ANKRD37, ARL6IP5, PPP6R2, EXOSC6, ACAA1, ABHD6, DHRS3, AMY1B, TMEM71, GSPT1, DCLK1, SNX8, PLPPR2, CENPE, MICA, RELB, CENPH, MCM3, FKBP4, VPS13C, NIPA1, CYSTM1, WDR36, SIN3A, HTRA1, PSMB8, ST8SIA4, ZNF385A, NFKB2, SRBD1, NFKBIA, PTGS2, RBFA, APLP2, GPR108, PNKD, CDK6, RAB43, KRT81, PSME3, PTEN, FDPS, SAAL1, TMEM160, CXCL1, PRMT3, RTTN, HSPH1, CLK1, TEDC2, TERF2, ACP3, MFSD2A, IDI1, TRMT1, TAFA5, EOMES, DYSF, CDCA2, MRPL11, MRPS12, SEMA6B, CSTF3, SLC29A1, CFAP68, CNKSR3, GLIPR1, BTN3A2, EDN1, INTS10, H2AC6, MUTYH, RAB3IL1, RNF213, CDH13, ERO1B, TAP1, ESPNL, NUP160, AMDHD1, TROAP, HOMER2, RPL36A, SPRY4, KCNN3, PAK1IP1, GSTM3, PROSER2, ARL1, CEP152, KHSRP, BKGD, HMBS, IGFBP2, ASF1B, CITED2, DECR1, CHI3L2, GTF2IRD2, SDC1, GNGT1, GALNT18, NDST4, CDCP1, PAEP, CA11, RBBP8, DPYSL3, STK39, FGFBP1, TMBIM4, YIPF6, TRERF1, HPS1, HNRNPM, SPDL1, ZNF586, SMC3, OCIAD2, XPO1, ADSS1, MLKL, FURIN, NUCB2, ATRIP, RHOC, NCAPG2, UHRF1, CST3, SPINK13, THOC6, LAMB2, SLFN5, CHAF1A, CNTRL, FANCE, EXO1, WDR18, EXOSC3, CKAP5, ALKBH2, LAMA5, TDP1, FTH1, H4C3, KDELR3, NFKBIZ, TSPAN1, SLC6A15, MCM10, GSK3B, COX10, TAPBP, TMEM131L, SLC67A1, LPIN1, MOCOS, ABHD16A, BARD1, GLIS3, SPTLC3, VTN, HLA-E, ACSS2, HAGH, SERINC1, NRIP1, G6PC3, RBKS, PTRH1, ST3GAL5, MILR1, MT1F, NMRK1, RPL15, CASP3, H4C12, MSH6, DUT, ECEL1, CRIPT, TOLLIP, TNFRSF12A, TK1, SQOR, ID2, CDC45, CFLAR, RBM24, PGM2L1, CENPF, FOXQ1, NFE2L1, INCENP, BCL2L12, ARSG, CCPG1, OSGEP, FOXM1, AIMP2, CTBS, TSC1, CALML4, RPP40, SLC25A10, PUSL1, TICAM2, GJB2, PHF23, ACVR1, DLGAP4, TSPAN12, DSCC1, HAL, VNN2, SLC7A2, POLA2, MRTO4, IFIT3, TRIM13, NUP54, PNPO, ZFP36, KIF20A, PSMB10, ASAP2, POLD4, RPF2, MCM8, RHOBTB3, AKAP7, SULT1A2, REEP4, CDK4, RAI14, ARSD, TACC3, TLCD4, FKBP2, DHRS7, SNAP25, PUS1, AMY1A, BCHE, UBE2F, CBS, CCP110, CTSO, NDC80, UNC13A, GOT1, NAP1L3, TFPI, SPACA9, NMNAT2, WDR26, TLCD5, C6orf120, IRX5, TFAM, LYPD1, PON2, SDCBP, ARHGEF10, CYP2E1, C5orf34, TM9SF2, CSE1L, ABCG1, RAB4B, CCNE2, LAMB1, LSM2, PAICS, KLHDC9, PLTP, ABCA3, ACADVL, FOXD4L1, MT1G, HAUS8, CYC1, ACD, PIGT, SIRPA, RBBP7, HNRNPC, EEF1A2, ATP1B1, PDE1A, CENPP, RPL32, CTPS1, C2CD4B, ACO1, TMEM230, EHD4, CPSF3, POLE, CIAO1, CKAP2L, CD24, NID2, CHEK1, MIS18A, ANO3, SKP2, ECT2, ANP32B, TAF5, CYP27B1, HNRNPD, TRMT5, TFRC, KIAA0825, DKK1, TMEM150A, KRT80, SSR4, SPIRE2, LDHD, HMGN2, PARP2, SAT2, ODF2, CDC20, MRPL46, LIPA, PDCD2, POC1B, HLA-DRB1, CAP2, SGO1, HLA-B, STXBP1, SHPK, NCS1, SPINK6, UBTD1, IFIT2, FUBP1, TOMM40, AK1, MTHFD2L, TFDP1, CYP4V2, MCL1, EML4, CD99L2, ITM2B, FBXO6, TARBP1, TYMS, WWC1, IFITM3, ENTPD6, SUSD1, CD99, PPP1R35, H2BC12, PPT2, MCFD2, TCIRG1, BLMH, ZFP69B, TNS3, ACSL1, RHNO1, NTSR1, FAM222B, EXOSC7, ATAD3A, TUSC3, PEDS1, CITED4, SYBU, UBE2H, PCLAF, PABPC4, ZNF296, PRC1, MYO19, LURAP1L, RAMP1, PPP6R3, GFPT2, S1PR3, MAPKAPK3, PKIA, KCNIP3, FEN1, PSRC1, CLCN6, PCSK6, FAM110A, SH3BGRL, CCNB2, ACAT2, MVP, ENPP2, CARM1, MAD2L1, CDCA3, DAZL, IDUA, ADCY3, ADAMTS6, MCM2, CCN1, UNKL, PRKD1, WDR4, SARS2, TUBA3D, EGFR, COQ3, ZNF425, FKBP5, POC1A, POLR1E, PCK2, RAB31, GPS2, SERF2, PGM2, GTPBP3, DENND1A, MRPS31, BLM, ACYP2, MRPL3, TMED4, FN3KRP, CENPM, CCDC34, ANKRD1, ANAPC16, PLCB1, PRMT1, TLE5, BHLHE40, SLC2A13, LEPROT, CENPN, HYAL1, SMC2, MSMO1, NPRL3, NOC3L, CDCA5, CYBRD1, EPB41L2, RUSC1, TFB1M, DPP7, SPPL2A, DNMT1, CYB5A, SEC11C, LAMP2, SNAPC2, NUMB, UGP2, AUNIP, MTCH1, KRT7, RFC3, PDLIM1, CSRNP1, CDKN1A, HIRIP3, ACP6, BSG, HLA-F, RAD54L, ASB6, NAA15, E2F7, ABCC3, BZW1, LIPG, MVD, SPRY3, CEP15, PPIC, WNT3, FUCA1, TOM1L2, LETM1, CRLF2, PC, CTSA, DDX10, HROB, TUBB6, SYNCRIP, VWA1, SHC2, SH3BGRL3, UBASH3B, CHST15, SPAG4, PGLS, OIP5, SPC25, FADS2, TANK, ANKRD16, HMMR, RXRA, BRCA1, FBLN5, S100A11, NOMO2, TMEM205, SEMA4B, PIK3R1, CWF19L1, DDIAS, GABRE, NENF, CYB5D2, GINS3, C18orf54, ATP5MC1, SAE1, FANCI, NUDC, MSRB3, LAT2, CLN5, SKA1, GZMH, DLGAP5, OLFM1, MRPL2, NAV2, TOPBP1, PI3, SNRNP25, TYRO3, SF3A2, PSIP1, SETDB2, BTD, MCM5, SF3A3, MTMR11, CARMIL1, NUP37, SAMD4A, CEMIP2, STEAP3, SULT1A4, EMC10, TMX4, PRPS2, LGALS8, CAD, SLC1A3, CLK4, CSK, CACHD1, GHDC, TMED1, NUP93, VPS9D1, ARSA, S100A8, LYPD6, PFAS, CXCL16, TSPAN31, TNFRSF19, EPHB4, ABCA2, FADS1, RNF145, DNAAF19, CCDC9B, IL1R1, MOAP1, RAD54B, EXOSC8, SASS6, SPC24, ESM1, CHCHD4, PTGER1, ANKRD33, PCOLCE2, SNRNP40, STAT3, ANXA3, PRIM1, PLK1, CLDN7, ITGAV, RPL22, TICRR, INO80C, AMY2A, POGLUT2, FAM133A, FSTL4, ULBP1, CDKL3, ATAD2, BOK, HGD, SLC25A19, TM7SF2, H4C8, NR2C2, ATP5F1D, TCTA, RFESD, ZC3H4, PLCD4, GARIN5A, SETD4, AOX1, IRS1, MFN2, NMU, KHDRBS3, ZDHHC13, DONSON, ASPM, SNRPA1, WBP1, NAB1, SOX18, SNX5, TMEM63B, CAV1, RRP7A, SLC1A5, C1R, ATP6AP2, ECH1, TNFAIP6, RNPS1, FBN2, SCD, GLDN, KCNMB4, GPX1, CKAP2, RPL28, CLCN3, SLC45A4, SLCO4A1, ZSWIM6, RNF138, SCARA3, DUSP10, HSCB, AURKB, TMEM79, YDJC, IL1B, FZD9, ATMIN, CIP2A, NTN1, P2RX4, DUSP2, DCTN6, TCN1, AGRN, ZNF75D, MNS1, XPO4, TUBG1, CYP4X1, XPO6, MYOM1, FSTL3, TRPV2, CD58, GNE, RTN1, ATP6V0D1, BDNF, DHX9, SLC35E4, RTEL1, ATOSB, NCAPD2, SRRT, MTMR2, SAC3D1, BCS1L, PDE4B, DYRK2, TTLL12, SUPT16H, BORCS6, UBE2C, UNC93B1, NUP107, CCNF, TEAD4, RAB3IP, POLQ, CFH, ESPL1, CEP192, TGM3, TNFRSF8, GTF2H4, PKP2, GLI3, PCTP, NLRC5, NTRK1, FRMD6, DENND10, MEF2C, UBE2I, MGST3, PASK, WDR74, HSP90AB1, ZWILCH, CHTF18, SLC25A37, TBXAS1, TJP2, B3GALT6, DIAPH3, HFE, FNDC3A, FBXL5, CDCA4, RPA3, PAXIP1, RAD51C, ACSL4, LRRC45, TCEAL1, FBXO5, UNG, TIMELESS, TOMM22, MTERF3, GAR1, CCDC15, PLEKHG2, TUBB3, CCT6B, NUCLEOLIN, KLF13, PHB2, CNOT1, C17orf58, CCDC112, FANCB, RUMY4, SNRPC, BCR, GAS2L3, PLAT, HLA-G, EIF4G1, STC1, GSTT1, PITPNM1, USP1, SVIL, RFWD3, RNF130, TUFT1, NUP43, NFKBIB, NCAPH2, ANKRA2, PCSK1, CD63, WDR62, NOL11, COMMD4, PHGDH, RPN2, KCNK3, ERCC6L, IER5, CLN8, IER3, TFPI2, RBM14, NUSAP1, ST6GALNAC6, PLK4, KLHL7, ADGRG6, ZBTB4, NEIL2, NUP50, PKN3, GDF15, HSD17B12, NT5C2, PLCG2, PHPT1, MYADM, CYFIP2, PLD3, SACK1A, DUS3L, HNRNPL, CENPW, CTSC, LBH, GAA, VWA5A, P4HA1, MKI67, ANLN, ORC1, TWIST2, DIAPH1, TSEN54, PHLDB2, AKR1A1, PERP, HMGCR, HADH, ACYP1, CYBA, XRCC6, HNRNPAB, DRC1, MTMR4, DKC1, GATA2, BOP1, LAMB3, RPGRIP1, NCAPD3, SQLE, EDEM2, FOXRED1, GALNT11, SPATA2, HMGB2, DNA2, CATSPERB, FIRRM, CHMP5, RDH11, PRPS1, PRDX5, KCTD13, HDHD5, CUL4A, BET1, CLMN, SLC40A1, LYAR, BTG1, NUP188, WDR76, SYTL4, HYAL3, RMI2, RBM10, KDM1A, NUAK2, ANAPC1, SPIN4, TCP1, SNX25, ALDH1A1, POLD1, CRLF1, CSTF2, KIF15, AMDHD2, NAP1L1, LGI1, FGG, FKBP1A, C2CD4A, ADGRG1, THOC5, ZNF280D, MR1, BRMS1, DHPS, ERGIC3, METAP1, NSDHL, NEU1, SMS, GCGR, SAP30, SERINC3, ACOT8, SSRP1, ACTL6A, GMNN, RPS23, DDX46, PYGL, NUDT1, LIN54, ZMAT3, TOX2, SPANXN4, CYP26A1, ATF3, MAK16, LDLR, EMP3, CALCOCO1, PARP1, AGTRAP, EXOSC5, GGTLC2, COPS3, CGGBP1, CORO1C, ZC3H12A, ABHD4, DISP1, NR2C2AP, IGFBP6, LIG1, CYP51A1, EME1, GCAT, GRN, POLE2, CKS2, COL4A5, CTSZ, TSC22D3, KIF14, SLC27A1, ARRDC2, CDCA7L, IMPDH2, FAM219B, TTK, EGR1, SNRPA, RACGAP1, RDM1, POLE4, SELENOM, TOR4A, PHF19, FDFT1, PPIH, KPNB1, C1orf56, TM2D1, PRDM8, CCDC138, FBL, PES1, HYAL2, TSPAN13, CBX2, MELK, SLC2A6, RETSAT, SLC23A2, KNL1, YPEL5, NOP14, EDEM3, MPRIP, HSF4, ERO1A, MIDN, PCYOX1, IGFLR1, ARHGEF39, AACS, MRPS18B, SGO2, BMS1, DUSP18, ZNF467, S100A13, STOML2, ME3, SUV39H1, MTHFD1L, PLD1, RFC5, CDCA7, PARP9, STIL, SLC50A1, ANKRD36B, GCNT3, SPAG5, MXD3, KIF11, DNAAF3, MN1, MYDGF, CD46, SCPEP1, MPHOSPH9, MYOM2, NUP205, UGCG, AK2, SAP18, TTF2, AMY2B, HPDL, CDCA8, CMSS1, PAPPA, TM2D2, SLC46A3, SUPV3L1, TNFRSF10B, YBEY, ATP23, FUCA2, SDCBP2, EBP, EPAS1, BOLA2, SNRPB, NKX3-1, GET1, DUSP3, FAM111A, CRELD1, KIAA0930, TYSND1, MVK, VEGFC, PLA2G3, HELLS, KCTD21, MACROH2A1, SHC4, EMG1, LMBRD1, DCLK2, STEAP1, HEG1, NBEA, CKS1B, CDC25C, LHFPL6, SRM, PCDH7, SLC25A20, DROSHA, SHANK2, FZD4, MANSC1, ACTA2, ITFG1, ENOPH1, RAD51AP1, P4HTM, SHISA5, SMC4, RPA1, CCNA2, ECM1, OXCT1, ATRAID, E2F2, ALDH3A2, TOP2A, EPSTI1, PDE8B, CHAF1B, TEDC1, NUP155, ID3, LRRCC1, TGFB3, PUM3, PKMYT1, RTL6, SULT1A3, FAM174A, MELTF, KIFC1, MCM4, SOD2, MT1H, POLE3, HEATR1, CD68, TAMM41, NR2F1, SC5D, STMN1, MSX1, PPAN, GRK6, SP4, MAGED2, TUBB2A, BNC2, CCDC74A, MAP3K8, ALPK2, HMGB3, ARMCX3, COA7, TRIOBP, RAD23B, ATP8B4, BCL6, YBX3, DLX1, ELMOD2, CEP55, THOP1, TFAP2C, PARPBP, TRPC4AP, IL13RA2, WDHD1, MND1, ARL4D, TRIP13, SLC7A1, DNLZ, GGT1, GRINA, KRCC1, TRA2B, STAG1, POMT2, SOX9, TMEM154, SUB1, CAPG, KIF2C, ADISSP, DTL, PLAUR, TNFRSF11B, LSS, TIMP1, SLPI, SLC35G2, RWDD4, SIL1, ARHGAP19, KIF20B, GFOD1, MAGOH, SUMF1, C1S, NME5, LAMA3, HIP1, RAB4A, SPOUT1, SUMF2, CPVL, MIS18BP1, RNF34, SKA3, RMI1, IPO11, INSIG1, HSPA2, IL1R2, IL1A, PIGP, ITGA10, PNPLA8, GPRC5C, HLA-A, GGCT, PRR3, GALNT5, SMIM14, NOL8, CPD, PTTG1, ATL3, COQ10B, ARHGAP11B, HMGCS1, BORA, ZMYM1, EZH2, ERLEC1, HASPIN, ANO1, NEK2, ADAM15, RAVER1, RFC4, PORCN, NOL7, PTHLH
Column: oncotarget-06-42667-s003.xls-Foglio1-Symbol
Caption: as LCSs with that of NCI-H460 cells grown in adherent condition. As listed in **Supplemental Table S2**

Genes (133): LXN, CCPG1, FRMD6, TNFAIP3, TMEM158, NMU, GET1, CYP4V2, NFKBIZ, NAB1, EEF1A2, PDE1A, ARB2A, LIPG, CNKSR3, LAMA5, BNC2, JUNB, TSPAN7, ZC3H12A, TBC1D19, RTN1, PTEN, LSS, INF2, MARCKS, NFKB2, SH3BGRL, JUN, LIMCH1, CDCP1, IL6, EGR1, AHCYL2, CXCL1, HVCN1, SERPINB11, ARTN, CTXN1, TRRAP, TIPARP, HAL, DAZL, HNRNPA0, MYH10, RGCC, STC1, IL1B, HYAL1, FST, SNRNP25, ZMAT3, SVIL, GINS2, ZC3HAV1, SUCNR1, SH3BGRL3, CXCL5, PITPNC1, HSP90AA1, IGFBP2, SMIM14, SLC39A8, PYGL, SACK1A, NFE2, FBN2, EXOSC3, NFKBIA, PROS1, AMDHD1, HGD, EFNA1, RAB3B, GASK1B, TMOD1, CDCA5, ESM1, ACYP1, CRIP2, RAB3C, TOM1L2, CPVL, P4HTM, PTGES, IER3, MCL1, TMX4, AOX1, MYLIP, FGG, NOTCH3, SHC4, GKN1, IL13RA2, CD24, PI3, IL1A, STEAP1, CSRNP1, LCN1, ANTXR2, CA12, ALDH1A1, PLD3, MLKL, PSMC3IP, ANTXR1, GPRC5C, PAPPA, PDXK, S100P, KCNMB4, S100A8, TSC22D3, WDR72, ANAPC16, RELB, TRIML2, TUBB2B, PLA2G7, HES7, SLC2A6, SOX9, HSPA1A, NRCAM, TIMP2, ATF3, S100A9, TUBA1A, TMEM150A, CERK, TFPI2
Column: oncotarget-06-42667-s004.xls-Foglio1-Symbol
Caption: we identified 152 DEGs that are common between Akt1-interfered and LCS-derived NCI-H460 cells (see **Supplemental Table S3**)

Paper: PMC4767462
